Gene lists read by software from the paper's tables and supplementary files (Rummagene). Names were converted to human gene symbols, whatever the organism studied; row order is not kept.

Genes (773): KIAA0930 IFITM1 NCOR2 MT-CO3 MT-ND1 BTG1 RAB29 PRSS57 BIRC5 HMOX2 CEACAM4 SMCO4 HMGN2 RPL21 CD68 MYL12A CXCR4 AIF1 RPLP2 CTSA DDT RHOB CYSTM1 HLA-DPA1 ATP5MK KLRF1 HCST PGLS IL10RA MAT2A RPS3 CRTAP RAB32 NCOA4 FYN NFE2 RHOC SIGIRR KCNH2 MRPL51 UQCRB NAMPT CD40LG HERPUD1 SH2D2A CDKN3 SKAP1 TMEM167A CSTA SPI1 HDGF GZMK UQCRQ MZT2A LAMTOR4 CFD RPL17 LITAF CLIC3 FCN1 CA1 CENPW PPP1R14B SAP30 PLIN3 GRINA NCF2 TTC38 CD93 CNIH4 OCIAD2 NUCB2 ANP32B ZFP36 BCL11B SERF2 MSRB2 PRDX2 RPS27A POMP LGALS2 VAMP8 CHPT1 UBAC1 SPINT2 SYTL1 HLA-F RTN3 RPL14 HLA-DRA MKKS CCDC88A DEF6 C1orf21 PLAC8 RASGRP1 SRP72 LBH TUBA1B DAZAP1 CST3 UQCRH DUSP1 HNRNPU MCEMP1 SYNGR1 GNAS DUSP6 BIN1 TNFSF13B PCNA UQCRC1 THEMIS2 NDUFB11 UQCC2 AGTRAP GPX1 PYCARD GLRX SMC4 ITM2B ARL6IP5 TMEM258 LYST HSPA8 SRSF5 NDUFC2 RETN MACROH2A1 TBCB ALDH2 KLF4 RAB31 PRDX3 TCF25 FPR1 CA2 CAT TIMP2 NDUFS6 MAL TOMM7 SRM ATG3 MPST HSP90AB1 LAMP2 MED10 SHOC2 HMGB2 NICOL1 APP CD14 GIMAP6 FKBP1A HCK CFP ANAPC16 SULT1A1 RNASEH2C UBE2J1 AHSP RPSA PDIA6 S100A8 EMP3 CORO1A SLIRP DDX5 LMO2 IGFBP7 CALM1 PLSCR1 SLC25A5 LAT KHDRBS1 HEMGN CD53 UQCRFS1 KLF6 CCDC107 RAP1B PHC2 FCGR3A CRIP1 IFITM2 HLA-A NDUFA13 PTPRC IL2RG NMT2 GLUL ATP5MC1 KPNA2 CLEC7A AAK1 ARL4A NOP53 EIF3E KLRB1 CKS2 TMA7 RABL6 CALR LEPROTL1 ENTPD1 STK17A CST7 LYAR VIM GZMH CDK2AP1 VCAN H4C3 HLA-DQB1 ARHGDIB LYZ CMC1 MBOAT7 CLTA AREG RPL18 RNASE6 TBC1D10C HNRNPD RAN TIGIT RPL10 TLE5 SSR3 ZFP36L1 CKS1B MAP2K2 RPL29 CAPG ISG20 HNRNPAB MICOS10 BASP1 CD247 MEAF6 HMGA1 S100A12 GNB4 LGALS9 TRAPPC5 HEBP1 ANXA2R AP2S1 SLC38A1 KLRD1 SEC61G GYPA MFSD1 BAZ1A PHPT1 MYL12B ATP5MJ APEX1 RPL32 ATP6V0B PRMT2 ZFP36L2 CREG1 AKNA TFRC CD3E CYBA PGD DNAJB1 PSAP MRPL12 LIMD2 TMEM14B RPS7 AZU1 CLU GGH ELOB PRAM1 ARHGAP30 MBP LSM5 SOD2 CD3G TCF7 CTSD CD8B SIAH2 GABARAP GPR65 MGST2 MRPL52 FCER1G PRF1 LIME1 FAM178B RPL13A TPI1 CD36 SKAP2 IL16 LSP1 ITM2A SERBP1 JUND CDT1 GSN LYL1 ATP5ME CIB1 TXNDC17 CANX TOP2A HEBP2 BLVRA LGALS1 TK1 MPO CTSS GIMAP1 ZNF593 PLBD1 RPS2 H1-10 FGL2 UBE2R2 SSR2 TXNL4A MPEG1 PFDN4 HOPX EIF5A DOK2 MKI67 BEX3 NUP214 PRTN3 B4GALT5 ARHGEF1 TNFAIP8 RPL30 SLC25A37 FYB1 GYPC IGLL1 EIF3A RPS24 RAC2 GRAP2 RPS12 PPDPF GPI RAD23B NUSAP1 NENF ABI3 NCR3 GPR171 HMGB1 MS4A4A RBX1 RPL31 B2M PLIN2 MYB CD48 SELENOW SIT1 HSBP1 CCT6A IMPA2 VAMP2 CPVL PTP4A2 NDUFB1 LDLRAP1 ATP5F1A NME4 RPL19 EIF1AX IMPDH2 HSPD1 H2AJ CD7 TESC CHID1 HLA-B H2AZ1 SERP1 SNRPF CD27 PDLIM2 IDH2 RPS29 TALDO1 ATP5F1E DHFR LY96 PLAUR GRN MATK RPN2 PTTG1 ETS2 SERPINA1 SLC4A1 AK2 RPS15A NKG7 MPHOSPH8 GSTO1 FCGRT RNF213 AP1S2 APMAP NAPRT RNF130 HMGN4 CNPY3 STUB1 PLAAT4 ALAS2 IRF2BP2 ALDH1A1 CLEC12A EAF2 MAFB PRKCH MTHFD2 UBC THBS1 TUBB CD99 MS4A3 ATP6V0C ATP5F1D PPT1 HBD HMGB3 GYG1 OAZ1 HSPA5 MRPL20 PPP1R18 FLT3LG COTL1 IRF8 SAMD3 ARHGAP25 KLF1 CTSZ HNRNPA3 MIF UROD CHP1 RPS4X LPAR6 SARAF PDIA4 ASGR1 MCL1 SKP1 SRGN MS4A6A FGFBP2 RGS2 NCF4 PSMB9 PTPRCAP ENO1 APLP2 TRIB1 CEBPB PVRIG MYC GIMAP7 NDUFB9 TKT GNLY IFNGR2 LY86 LAMTOR2 VMA21 IGSF6 LEPROT RPL11 GIMAP4 NAA38 ITGB2 YBX3 NFKBIA GZMA IKZF3 ETS1 LCK GCA CLEC2B TC2N TSC22D3 ETFB CTSH C12orf57 ACSL1 ICAM3 HLA-DMA CDK6 G0S2 ID2 TXN LSM7 ZFAND5 GAPDH RASSF1 STMN1 CALHM6 SMIM3 RGS18 MAT2B RUNX3 DEFA4 CTSW RHOH RAB13 FABP5 RPN1 NDFIP1 MTDH STXBP2 BRI3 FTL IRF1 SYK YWHAE FTH1 LEF1 KLRC3 CD6 TPP1 SNF8 CD47 ACTN1 CENPF XCL2 SSR1 SPON2 CCR7 KLRG1 EVL TUBA1C ITGB7 CIAO2A SPOCK2 GZMM HMBS RPL34 NOSIP GSTK1 SEC61B LTA4H SH2D1A MGST1 PRKDC MSRB1 CD8A SET CD300A EREG CLEC2D TBCC NPC2 RNASE2 ZAP70 ICAM2 ATOX1 C12orf75 HLA-DRB1 APOC1 CIRBP COX8A SRSF9 ENY2 CLEC11A BLVRB FCRL6 CCL5 CD3D SELENOM PKM ISCU SNRPD1 GSTP1 IFI30 ROMO1 MPP1 JUN CDC42SE1 SERPINB1 MT1X SRSF8 RANBP1 DHRS7 GZMB APOBEC3G ELANE RRM2 RPS10 CDK1 SMIM24 KCTD12 PAXX TUBB4B MMP24OS CLTC TMEM35B CTSG LY6E LTB SBDS TIMM13 GATA3 ATM S100A9 ARL4C RPS26 TSPO FCGR1A RHOF COX5A MZT2B C5AR1 ACTR2 UBE2C H2AZ2 TSC22D1 PSMB3 PCLAF CORO1B IL2RB FOSB GADD45A BLOC1S4 BIN2 NME1 BTN3A2 PFN1 SCPEP1 SUSD3 HBA1 P4HB RPS25 NDUFAB1 TSTD1 S1PR5 TFDP1 GNAQ SMIM1 CD2 LYN IRAK3 NUDT1 CMTM6 EIF4EBP1 PSMB5 YBX1 RPL22L1 TIMM8B PECAM1 GYPB PSME1 RPS4Y1 RBIS IL7R SNRPG MARCKS C16orf54 ARHGAP45 PRSS23 CHCHD2 FOS TMEM14C RAC1 TMSB4X SMAP2 RPS27 FKBP5 MRPL23 PABPC1 GLRX5 NUCLEOLIN CDC42SE2 UBE2S SOCS3 CD52 IL32 COX7B EBPL MIB2 IRS2 SAT1 TMPO STT3B RPL5 HBM IFITM3 DDX21 MXD1 SNRPE CTSB POLR2L CD24 CX3CR1 DENND2D C1orf56 NHERF1 HBB AQP3 CEBPD ATP5IF1 SNCA SDF2L1 TYROBP PTPN4 DUT SPCS3 FES HSP90B1 HLA-C FXYD5 GNG2 TSR3 H1-0 MNDA TRAT1 HLA-E ADISSP ITM2C CSF3R IER2 SRP9 GPSM3 LGALS3 BLOC1S1 YWHAH CD74 DDX24 SH3BGRL3 SFPQ TYMS RPL23A EIF3G RPS16 CYBB TYMP ITGAL SLC44A1 FCMR TRAF3IP3 SLC2A3 LST1 ADD3 RGCC EIF4A2 EDEM1 MT2A MZB1 RPA3 TMSB10 TGFBI SLC25A3 GNG5 GNS ATP5F1B
Column: 41421_2022_417_MOESM2_ESM.xlsx-degs_all_group-Supplementary_Table_S1_Differentially_expressed_genes_DEGs_between_pre-_and_post-G-CSF_of_all_hematopoietic_cells_in_human_bone_marrow; 41421_2022_417_MOESM2_ESM.xlsx-degs_all_group-Unnamed_7
Caption: and mixed them in a certain ratio for subsequent scRNA-seq (Fig. 1a; Supplementary Fig. **S1**)  Supplementary Table S1

Genes (199): CENPN NUP93 ACTN4 UAP1L1 PBX3 BOP1 HES1 TLK1 DGCR6 ORMDL2 BCAT2 SOX9 GLB1 CASS4 CDK13 ENTPD3 RBMX HNRNPL GPAA1 RCC2 WDR83OS CAB39L THY1 EHBP1 SRSF9 EIF4E SCAMP2 RNF215 COL4A1 SLCO1C1 NTAQ1 ATP8B2 KCTD6 TLE3 ASCC3 PDE6D UXS1 CDC20 GAK HNRNPH2 VAT1 SYNJ1 NDUFAF4 BANF1 PFN1 PLXNB3 ANKRD46 EIF5A2 NUP35 WASHC5 NEFH SLX4 RYK ROCK1 USP6NL GCLM PPP1R18 ERCC5 CDC42BPG ARHGAP18 AP1S1 CDC50A ATP2B1 CRIP2 ZNF638 MPC1 LSM1 SLC25A39 PGK2 AUH TMEM135 CRTAP PTGER2 RBMS2 PPP5C FASTKD2 ZDHHC5 ST8SIA2 PDP1 C8orf76 ETV5 DTNBP1 ALS2 CLPTM1L NPRL3 TAOK3 TAPT1 TBC1D21 POLR2E ZNF808 INHBA CFAP251 EMSY HS6ST1 ARPC2 CAPN8 ZCRB1 PRKRA WDR81 CCDC126 ANXA4 CHURC1 VEGFA DDX19A TMEM131 POMT2 FERRY3 FASTKD3 PLCL1 CYB5R3 GTF2A1 DNAJB12 CD99 RCL1 WTAP PSPH SPRED1 ANAPC10 PRRC1 PAPSS1 POC5 ISCU DTNB PPP6C SLC10A3 CALR GPR174 CASP6 CHCHD6 BSG SH3RF1 TP53INP2 ATP6AP1 CAMSAP3 ZPBP2 DIAPH3 ADARB1 ALDH9A1 FUCA1 SRXN1 UNC13A FMC1 WDR26 ERGIC1 HOOK1 CUL1 MON2 INKA1 DNAL1 RNF19A APC SACS P2RY10 IL6ST PRKCI MAML1 PEX16 CPQ MLKL SMARCD1 OSGEP GPAT3 CORO7 PLAA CHPF2 HTR1B MLEC WDR11 MFSD12 ALDH18A1 DMAC2L VLDLR CDH6 MINDY1 GRIN2D CALU GNRHR TARS1 SIK3 HDGF TDRD7 TMEM86B FBXO10 CARHSP1 MMGT1 HMGN3 TMOD4 IL9R HUWE1 PPP6R2 TRAF2 BCAR3 FNIP2 MT1E PAFAH1B2 ANLN PSMA3 EIF1 TXN
Column: 41421_2022_417_MOESM6_ESM.xlsx-Th2_vs_Th1_gene_set-Supplementary_Table_S5_Gene_set_highly_expressed_in_T_helper_2_Th2_compared_with_Th1
Caption: showed the enrichment of Th2-related signatures in CD4+ T cells (Fig. 4d; Supplementary Table **S5**)  Supplementary Table S5

Genes (83): OPRM1 PSMB5 IKBKE LEP VEGFA CDK4 MMP7 FAS IL21 STS S1PR1 S100A11 JAK2 JUNB CCL11 EGFR SOCS3 SOCS1 NME1 HMOX1 OSM NANOG CDKN1A SALL4 HSPB1 STAT1 TWIST1 BCL2 HIF1A TP63 FGG CCND1 HAMP PTPN13 GAST CFB AKAP12 TGFB1 IL1RN IL2 DNMT1 KLF11 NOX5 IFNAR1 CRP HGF BCL6 FAAH HSPA4 CSRP1 KRT17 PRDM1 BIRC5 TIMP1 CHI3L1 PIM1 CCND3 MUC1 PTGS2 F2R MUC4 CCL2 CD46 PIAS3 CISH ETV6 ESR2 FOS SHH ZFP36 MYC BCL2L1 IL6 FLT3 IRF1 IL10 TERT MMP2 PTEN MCL1 GFAP FGF2 PPARA
Column: 41421_2022_417_MOESM6_ESM.xlsx-STAT3_targets-Supplementary_Table_S5_Target_genes_of_STAT3_signaling_pathway
Caption: showed the enrichment of Th2-related signatures in CD4+ T cells (Fig. 4d; Supplementary Table **S5**)  Supplementary Table S5

Genes (61): IL2RA HLA-G ENTPD1 FUT4 TNFRSF8 ICOSLG TGFB1 RPS6KB1 TNFRSF6B RELA TNFSF9 GPR68 FAS LIPA CD14 IRAK3 HLA-DRB1 NOD2 ICAM1 S1PR1 IL9 CX3CR1 IL33R IL27 RAF1 PRKAA1 CD4 MTHFR IFNG CD28 C4BPA LIF ITGAM ANXA1 IL10 CTLA4 FOXP3 C4B CD33 CCR4 MTOR SGPL1 ADIPOR1 FURIN CD200R1 CD200 FGFR1 KMO ADIPOR2 VCAM1 CD209 MIA WT1 NT5E CD40LG CCL2 IDO1 CAV1 TNF LGALS1 AHCY
Column: 41421_2022_417_MOESM6_ESM.xlsx-Immunosuppression-related_genes-Table_S5_Gene_set_related_to_immunosuppression
Caption: showed the enrichment of Th2-related signatures in CD4+ T cells (Fig. 4d; Supplementary Table **S5**)  Supplementary Table S5

Genes (161): BSG COL9A2 IL1B HLA-DMB ADAM28 HEBP1 HLA-DQA1 FLT3LG COL6A2 PTPRC CD14 CD59 CD1D HP ADA GPI HGF GZMA S100A9 NRG1 SPON2 NAMPT CD40LG DUSP18 CLEC11A HLA-E IL16 ADAM15 HSPA4 SERPINF1 ARF6 ICAM4 HLA-DRB5 HLA-DRB1 CD47 HLA-A LGALS3BP FAM3C TNFSF12 CD28 RPS19 CYTL1 C1QA CTLA4 CD72 CXCL8 BST2 SECTM1 VEGFB CD58 SERPINA1 CCL3 CCL23 KLRB1 TNFSF13B PTPN6 SIRPA APP HLA-DOA CD99 LYZ LY9 HSPA1A SCGB3A1 TYROBP PROC CD55 HLA-B FABP5 SIRPG CLEC2B IL15 THBS1 FYN COPA HLA-DPB1 ST6GAL1 NUCB2 ADAM17 HMGB1 MFNG LGALS1 ANXA1 CIRBP HLA-DOB SIGLEC10 LGALS9 ITGB2 ANXA2 CD36 GAS6 IFNG LRPAP1 TIMP2 IL18 VEGFA ICAM3 S100A8 PSEN1 F13A1 CD84 CALR GZMB GSTP1 SEMA4A S100A12 CCL5 PODXL2 PECAM1 BAG6 HLA-C PCSK1N PSAP LAIR1 SLPI LY86 TGFB1 SELPLG MPZL1 MIF SCT B2M ADAM23 ARF1 CTSG HLA-DPA1 SYK CXCL2 TNFSF8 RETN ADAM10 ICAM2 RPS27A SELL CEACAM6 MDK CXCL16 HBEGF LTB ADM RNASE2 HLA-DMA PRSS23 HLA-DRA CD160 VCAN GRN LCK LGALS3 HLA-F ITGB1 DEFB1 CD24 BTLA TIMP1 HLA-DQB1 CCL4 SNCA APOA1 CD48 CD6
Column: 41421_2022_417_MOESM10_ESM.xlsx-T_cell_communication-Unnamed_6
Caption: upregulated ligand–receptor interactions contained pairs such as HLA-DQA1:LAG3 and LGALS3:LAG3 (Fig. 6a; Supplementary Table **S9**)  Supplementary Table S9

Genes (160): TNFRSF21 CD4 ITGAM NCR3 AXL ASGR1 CD79A CD47 FCER2 P2RY6 CD44 CD300LF KLRC2 TLR9 SELL ITGAL INSR HLA-DPB1 CD8B CXCR6 CD68 AMFR ADGRE5 SEMA4D LAG3 CD9 ERAP1 TLR2 CCR2 TFRC CD99 SELPLG CR1 TGFBR3 ITGB1 LILRA4 IFNGR1 ITGB2 TNFRSF17 CXCR4 FPR1 LILRB1 CD81 PLSCR1 CD22 ASGR2 SORT1 CD38 PDCD1 CD63 CD69 LGALS1 APLP2 DPP4 CD244 HLA-F TNFRSF8 CD48 CD52 KLRD1 LTBR FPR2 CD74 CCR1 RAMP1 CCR6 RXRA CD163 NOTCH2 SORL1 CLEC12A F2R CD7 LILRB4 MS4A4A SLC1A5 PTPRC IL2RB PGRMC1 TLR1 ALCAM LAT SPN DYSF LY9 C5AR1 SLC16A1 HLA-C SCARB1 ADGRE2 CD40 PTPRJ ITGA5 SDC1 CAP1 SIGIRR CD34 ADGRG5 LRP1 IGF2R CD3D SMAP1 CD93 TGFBR2 TLR4 LRP10 ADRB2 IL1R2 THBD TNFRSF14 PLXDC2 TREM1 TSPAN14 CAV1 CD86 HAVCR2 TNFRSF1B TNFRSF13B CD84 CEACAM6 FCGR2A ITGA6 PILRA CD247 ITGA4 CD8A SIRPB1 KLRF1 MARCO PLAUR NUCLEOLIN TNFRSF13C MRC1 CANX RPSA FLT3 LILRB3 CD2 CD36 MPZL1 NCSTN PECAM1 TRAF2 TNFRSF1A CLEC2D LILRB2 LAMP1 PTGER2 KCNA3 SIGLEC10 TMEM222 CD180 CD33 LILRA1 GPR171 KLRC1 CXCR3 SLC7A1 CD3G CD5
Column: 41421_2022_417_MOESM10_ESM.xlsx-T_cell_communication-Unnamed_8
Caption: upregulated ligand–receptor interactions contained pairs such as HLA-DQA1:LAG3 and LGALS3:LAG3 (Fig. 6a; Supplementary Table **S9**)  Supplementary Table S9

Genes (12): ITGB2 ITGB1 TYROBP IFNGR2 KLRC2 CD44 ITGAL IL2RG CD8B CXCR4 KLRC3 KLRC1
Column: 41421_2022_417_MOESM10_ESM.xlsx-T_cell_communication-Unnamed_9
Caption: upregulated ligand–receptor interactions contained pairs such as HLA-DQA1:LAG3 and LGALS3:LAG3 (Fig. 6a; Supplementary Table **S9**)  Supplementary Table S9

Genes (160): ICAM2 HLA-E CD24 ADAM17 TNFSF12 BST2 VCAN HLA-DMA SELL HLA-DRA TIMP1 SIRPG NRG1 ITGB2 HGF CXCL16 COL9A3 ADAM15 MDK GAS6 IL1B GPI NAMPT ITGB1 C1QA RPS27A ICAM4 CCL5 CD99 TGFB1 APOA1 CALR GZMA IL15 ST6GAL1 HLA-C CD6 SNCA CLEC2B CLEC11A SELPLG APP GRN LRPAP1 COL6A2 CCL23 ANXA2 HMGB1 CD59 NCAM1 F13A1 SIGLEC10 PTDSS1 BTLA FABP5 S100A9 LGALS3BP IFNG SIRPA CD28 THBS1 CD84 FASLG COL9A2 CD14 TYROBP B2M HLA-DQA1 ANXA1 HLA-F CIRBP PODXL2 VEGFB SCGB3A1 FLT3LG HEBP1 PSEN1 HLA-DRB5 S100A12 SPON2 ICOSLG HLA-DRB1 FAM3C LTB IL18 HBEGF CD160 MFNG TNFSF13B RETN LGALS1 RNASE2 CCL3 CCL4 CTLA4 HLA-DPB1 GSTP1 ADM DEFB1 HP HLA-DOB PROC HLA-DMB LY86 MIF HSPA1A HLA-DQB1 KLRB1 CEACAM6 ITGAX SLPI SYK SCT S100A8 LAIR1 CD47 CD48 SEMA4A GZMB ARF6 HLA-DOA COPA CTSG ADAM28 FYN BAG6 ARF1 HLA-DPA1 CD58 RPS19 CD55 TIMP2 PTPRC LGALS3 ICAM3 CXCL8 ADAM10 IL16 VEGFA PECAM1 LYZ SERPINA1 PSAP HLA-B SERPINF1 LGALS9 HSPA4 PTPN6 SLAMF7 CYTL1 PRSS23 MPZL1 BSG CD36 SECTM1 CD1D HLA-A NUCB2 CD72 ADAM23
Column: 41421_2022_417_MOESM10_ESM.xlsx-NK_cells_communication-Unnamed_6
Caption: upregulated ligand–receptor interactions contained pairs such as HLA-DQA1:LAG3 and LGALS3:LAG3 (Fig. 6a; Supplementary Table **S9**)  Supplementary Table S9

Genes (167): PLXDC2 NOTCH2 SIRPB1 CD38 MS4A4A FPR1 TNFRSF1A IL2RB CANX IL6R CD63 CD7 AMFR SIGLEC5 ICOS CR1 RAMP2 LILRB3 ADGRE5 CD2 CD69 CD82 PTGER2 PECAM1 CD68 PLSCR1 MRC1 CD33 LILRB2 SLAMF7 TMEM222 TGFBR3 SIGIRR TRAF2 CD8A TLR2 PTPRC TGFBR2 TSPAN14 P2RY6 CD48 KLRD1 TFRC PILRA ALCAM LILRA4 KIR2DL3 ITGA4 KLRC1 LRP1 ERAP1 KLRC2 NUCLEOLIN ST14 DYSF CXCR6 CD44 RXRA TNFRSF21 ADGRG5 FCER2 SEMA4D CD99 ITGB2 LTBR INSR CD244 CD52 CD86 CAV1 TREM1 NCSTN SELL CCR2 PGRMC1 SLC16A1 MARCO TLR4 CXCR3 CCR1 LAMP1 KIR3DL2 CD34 KLRF1 CLEC2D C5AR1 FAS ITGA5 SCARB1 HLA-DPB1 LGALS1 NCR3 CD300LF TNFRSF1B CD74 TNFRSF17 IFNGR1 ITGA6 LAG3 SLC7A1 SDC1 TLR9 THBD FLT3 ITGAL HAVCR2 RPSA PTPRJ CD9 AXL CD163 FCGR2A CD180 CD40 IL1R2 CD4 CLEC12A KCNA3 CD247 CXCR4 SMAP1 LILRA1 CCR6 LILRB1 CD84 TNFRSF14 CD3G FPR2 IL2RA HLA-C ITGAM CD3D HLA-F IGF2R ASGR2 ADGRE2 SLC1A5 MPZL1 CD5 CD22 LAT RAMP1 TNFRSF13C LILRB4 SORT1 CD93 SORL1 CD36 CD79A APLP2 SPN PLAUR LRP10 F2R KIR2DS4 CAP1 CEACAM6 CD47 ADRB2 SIGLEC10 PTPRA TNFRSF13B ITGB1 CD81 SELPLG ASGR1 TLR1
Column: 41421_2022_417_MOESM10_ESM.xlsx-NK_cells_communication-Unnamed_8
Caption: upregulated ligand–receptor interactions contained pairs such as HLA-DQA1:LAG3 and LGALS3:LAG3 (Fig. 6a; Supplementary Table **S9**)  Supplementary Table S9

Genes (11): IFNGR2 ITGB2 ITGB1 KLRC3 KLRC1 IL2RG CXCR4 ITGAL KLRC2 CD44 TYROBP
Column: 41421_2022_417_MOESM10_ESM.xlsx-NK_cells_communication-Unnamed_9
Caption: upregulated ligand–receptor interactions contained pairs such as HLA-DQA1:LAG3 and LGALS3:LAG3 (Fig. 6a; Supplementary Table **S9**)  Supplementary Table S9

Genes (517): ZNF593 SAMSN1 CHCHD7 RABGAP1L PDIA6 FTL HLA-DPB1 CTNNB1 CDKN1C UNC119 GYPC HMGB1 RAP1B EMP3 JDP2 SLC7A7 H4C3 PLAAT4 RGS19 LYPD2 HLA-B C12orf75 PSMB3 ATP5F1E TFRC MXD1 MRPL51 ANXA5 HBB CST3 GSDMD RGS2 RNASET2 PRELID1 HSPA1A PAIP2 CD24 EREG G0S2 WARS1 CA1 COX7B PIM1 MKI67 HLA-DMA TIMM13 NLRP3 ATP6V1B2 BAZ1A CNIH4 NAP1L1 CALM2 HIGD2A HSPB1 RPS15A MYL12A CYSTM1 UQCRQ CD48 NUCKS1 RPL29 RBMS1 SDF2L1 SEC61B DRAM2 TMEM87A CALHM6 CHID1 SEC62 LSM10 GPSM3 RPL10 ARPC3 PSMB9 SAP30 ARRB2 NDUFB11 SMDT1 TYMS SNRPE HMGN2 SOD1 LILRA5 AIF1 VAMP8 MYL12B BIRC5 GNL3 CEBPD PGP EIF4A2 NACA LY6E ATP5F1D IER2 SMIM24 UPP1 H2AZ2 GSTO1 SHOC2 TSC22D3 UBE2C HP HLA-DRB5 SERBP1 FKBP5 MTDH CD4 ARL4A LIMD2 NCOR2 ICAM2 AP1S2 HLA-DRB1 LTB SNRPD1 CD37 ARL6IP5 NAMPT DEFA4 CPT1A ADM BID PRTN3 SRSF2 ARF6 MTHFD2 EIF1AX TRAF3IP3 AREG SURF4 FXYD5 RNASEH2C SERPINA1 CD3D PDIA4 NPC2 FCER1G RAB24 CKB ARHGDIB DDX5 ELANE MRPL23 S100A8 STMN1 PTPRC CLU MSRB2 H2AJ RHOC CALR SLPI MT-ND1 ABI3 SPCS3 FAM107B OAZ2 TUBA1C RPS4X RACK1 SRSF9 NDUFC2 LDHB PLAC8 TXNIP CEACAM4 CTSS HCLS1 RPL5 EDEM1 IRF1 THBS1 CD74 S100A11 PLEKHO1 S100A6 GLUL UQCRH ANAPC16 HLA-DRA MYB SSR4 OAS1 UBE2J1 GADD45A DYNLT1 MT-ATP6 GIMAP7 KRTCAP2 MT2A FOS CD86 UBE2S MANF TUBA1B SLC36A4 CD79B CLEC2B MT-CO3 VAT1 NAAA LSM5 S100A4 CASP1 HSPA1B WAS SLIRP SYNGR1 HHEX GLIPR1 CCDC85B ACTN1 DOK2 ATP5MJ ZFP36L1 CAMK1 RPS2 PTGER2 EIF5A RSRP1 UBC SH3BGRL3 ETS2 HBA1 MSN CFP SLC43A2 TUBB NAGK GNAQ FUT4 BLOC1S2 EIF3A HSPA5 SQSTM1 RETN RPL36 EIF3H NDUFAF8 LST1 DDX21 RPA3 PRSS57 CD53 CTSG HNRNPA3 SARAF JUNB PFN1 MEF2C MT1X CARD16 CITED2 IFI30 B4GALT5 RPN1 MGST1 RPL35 EEF1A1 COPS9 ASAH1 AIG1 LITAF MRPL52 TSR3 PRDX1 JUN RPL36A ATP5IF1 FCGR1A PGD SNRPF MRPL20 IL32 EBPL CENPW HMOX1 RPN2 CAPZA2 BEX3 NCOA7 SEC11A BTG1 TYROBP GGH RAB32 FPR2 PKM ANP32E MZT2A CSF1R SEC61G KDELR2 MRPS18C CSTB LSP1 GIMAP4 SLC44A1 NUCB2 ITGB2 CLEC12A HSP90B1 CEBPB HMGA1 CHMP5 CTSD LSM7 BTG2 PPDPF SNRPD3 SOX4 EIF3E S100P GLRX5 PHC2 AZU1 UGP2 CFD ING4 GIMAP1 YWHAH MT-ND4L NDUFA13 LAPTM4A CXCR4 MPO GZMA ACSL1 TXN TMEM258 PMAIP1 RNASE2 ANXA6 YBX3 PFDN4 CITED4 TNFAIP3 SDHD AHNAK FCN1 IFT57 PSME1 ARAP1 EVI2B ARL2 KBTBD11 DUT BASP1 ATP5MK CCL3 POLR2L SUPT16H SSR1 ERICH1 CARD19 XBP1 NME1 IRF9 MAT2A RARA MIF DAPP1 CPPED1 CD63 HLA-E FABP5 RGCC ATP6V1G1 CANX TNFSF10 S100A10 MPEG1 IFITM1 EGR1 MZT2B RPL19 SLC25A6 RGS10 MRPL41 IER3 HNRNPU TMSB4X RPS7 ROMO1 FTH1 CD52 RNF213 HLA-DMB CORO1A TPPP3 CKS2 PCLAF LPAR6 IRS2 STT3B AQP9 CHCHD10 VIM POU2F2 UQCRB HDGF GPR183 COTL1 CAT NDUFB9 IDI1 GCA PTPRCAP HGF FGL2 PFKFB3 RPL22L1 IGFBP7 MS4A7 CELF2 GPR65 CHMP1B IFITM3 PPP1R18 TXNL4A TIMP1 GYG1 HLA-DPA1 RNASE3 DDIT4 BST2 FBXO9 GADD45GIP1 TMSB10 NENF FCGR3A NPM3 LILRB2 NIBAN1 LMAN1 MCEMP1 TCF7L2 RPL15 CDK6 CLEC7A NOP53 P4HB STUB1 PILRA NKG7 MCL1 MKKS ELOB NINJ1 GNLY CALML4 TGFBI TNFAIP2 B2M HMGB3 POLR2I NAA38 CST7 RHOA CYBA CSTA IL10RA PCNA RUNX1 CENPF CCAR1 RPL11 NICOL1 SNRPG TOP2A ATP5ME HMGB2 H2AZ1 GPBAR1 SLC2A3 CCL5 MS4A3 SRSF5 IMPA2 LRRC25 AHSP FAM110A EVL IFITM2 PTTG1 RBIS MT-CYB CX3CR1 TNFRSF1B ID2 DPM3 RPS20 H1-10 HLA-F GPI PSMB7 CD68 ATOX1 TBC1D10C CSKMT PSAP GAPDH SERPINB1 SRGN ENO1 SOCS3 PDLIM2 CYSLTR1 ITM2B SSR3 HLA-A CLEC11A LFNG CIRBP HLA-C ESF1
Column: 41421_2022_417_MOESM9_ESM.xlsx-all_myeloid_cells-Supplemental_Table_8_Overall_DEGs_in_myeloid_cells_before_and_after_G-CSF_administration
Caption: of immune response (TSC22D3 and SOCS1) in G-BM (Supplementary Fig. S4c, d and Table **S8**)  Supplementary Table S8

Genes (188): BLOC1S1 SERPINB1 RPL34 HHEX UBALD2 RNF149 CCND3 EIF3E PLAAT4 HBEGF IER3 RPS2 BRI3 PSAP CST3 CYBA RPS16 SLC31A2 TMSB10 RBMS1 G0S2 PTPRCAP ALDH1A1 UBE2J1 CEBPB TXNIP PLAUR SERPINA1 MPO CXCR4 TPM4 RBIS ELANE EEF1A1 GLUL SOCS3 THBS1 BCL2A1 JUNB RETN GCA SLC2A3 ITM2B RPL7 PFKFB3 SLC25A37 C5AR1 MYL6 TNFAIP3 YBX3 RPS18 MEF2C VIM RPL11 MXD1 SHOC2 RPL29 RPL15 AQP9 SAP30 RPS27A AP1S2 LILRB3 HLA-DRA MCL1 AZU1 ZNF281 GNLY MMP24OS RPL5 ENTPD1 CD55 HP BTG1 IER2 RPS29 CSTA ACTG1 FOS HLA-A TSC22D3 SOX4 RGS2 SRGN HLA-DPB1 B2M GPR183 TFRC FLOT2 PTMA LGALS1 SAMSN1 RHOG JDP2 FCAR HLA-B AGFG1 GNAQ S100A8 RPL17 IRS2 THBD RPL10A MZT2B CLU STUB1 BTG2 FPR2 SLA ARL4A B4GALT5 CD63 ATP5F1E TUBA1B JUN MS4A4A SOD2 PRTN3 HLA-DRB1 CTSG FPR1 PLSCR1 FKBP5 PIM1 LITAF SELL NAMPT CDKN2D MAP3K8 RPS12 RPS7 MCEMP1 S100A9 RPL32 IL32 UQCRB RPS3A ETS2 UPP1 TIMP1 GRN IMPA2 PHC2 SRSF9 GYG1 IRF2BP2 MAFB TXNL4A TYROBP AREG RPS4X PKM RPS17 RPL9 PMAIP1 ARHGDIA SRI MT-ND1 H3-3B CCL3 RPL10 ACSL1 ZFP36L1 EREG RIPOR2 RPS15A EIF4A2 ZFAND5 STXBP2 GIMAP7 HMGB2 CEBPD RPL26 FCGR1A RNF144B S100A12 ADM STK17B H2AJ TNFAIP2 RPL35A GAPDH EGR1 RPS14 CD74 LFNG PLAC8 RPL23
Column: 41421_2022_417_MOESM9_ESM.xlsx-CD14_monocyte-Supplementary_Table_S8_DEGs_of_CD14_monocytes_before_and_after_G-CSF_administration
Caption: of immune response (TSC22D3 and SOCS1) in G-BM (Supplementary Fig. S4c, d and Table **S8**)  Supplementary Table S8

Genes (87): LTA4H ELANE CYTIP YBX3 CHMP4B RPS7 HERPUD1 SAMSN1 PGD DYNLL1 MZT2B S100A9 FPR1 LITAF SMAP2 STK17B CSTA UQCRB LYL1 SPI1 MMP24OS RBIS PDK4 FCN1 SOCS3 IRS2 ZFAND5 CTSG CYBA UNC93B1 PRTN3 IFI30 CTSD TXNL4A BIRC3 RHOB DDIT4 UBE2R2 FPR2 MACROH2A1 MTMR11 TXNIP C5AR1 IL32 HSPA1B TSC22D3 MPO RPS19 SERPINB1 NAP1L1 ADM VIM MCL1 ETS2 UPP1 RPS15A FKBP5 BRI3 YWHAH MT2A SAT1 SNF8 S100A8 SLC31A2 GPX1 RNF144B FOXO3 CEBPB AREG RPS2 CD63 CXCR4 PLAC8 NFKBIA GLUL SRGN GIMAP7 HBB RPS17 MYL12A CH25H RIPK2 ARL4A NAMPT SRSF9 GLRX5 CEBPD
Column: 41421_2022_417_MOESM9_ESM.xlsx-CD16_monocyte-Supplementary_Table_S8_DEGs_of_CD16_monocytes_before_and_after_G-CSF_administration
Caption: of immune response (TSC22D3 and SOCS1) in G-BM (Supplementary Fig. S4c, d and Table **S8**)  Supplementary Table S8

Genes (31): UNC93B1 TSC22D3 FKBP5 ELANE CLN8 SRGN AREG RPS15A CEBPB ZFP36L2 GPR183 GLUL RPS27A GRN RPS2 CXCR4 SOCS1 MZT2B DDIT4 SMAP2 GLRX5 CEBPD PRTN3 CHPT1 GSN SRSF9 ARF6 ATP5F1E ZFP36 MPO RBIS
Column: 41421_2022_417_MOESM9_ESM.xlsx-Dendritic_cells-Supplementary_Table_S8_DEGs_of_mature_dendritic_cells_pDCs_and_cDCs_before_and_after_G-CSF_administration
Caption: of immune response (TSC22D3 and SOCS1) in G-BM (Supplementary Fig. S4c, d and Table **S8**)  Supplementary Table S8

Genes (17): UQCRB CXCR4 MCL1 CEBPD SMAP2 RPS2 FKBP5 RPS27A MZT2B SRGN TSC22D3 ATP5F1E TNFAIP3 CEBPB ARF6 AREG CSTA
Column: 41421_2022_417_MOESM9_ESM.xlsx-cDC-Supplementary_Table_S8_DEGs_of_conventional_dendritic_cells_cDCs_before_and_after_G-CSF_administration
Caption: of immune response (TSC22D3 and SOCS1) in G-BM (Supplementary Fig. S4c, d and Table **S8**)  Supplementary Table S8

Paper: PMC9217915 (part 1 of 2)
